Paper: PMC11781182
Source: Rummagene, which extracts columns of genes from supplementary tables. Genes are given as human symbols even where the study used another organism, and not in the table's order.

Column: ijbsv21p1187.nxml-Table_1-Type
Genes (25): HNRNPA2B1, ZC3H13, YTHDC2, ALKBH5, PCIF1, METTL16, YTHDF3, IGF2BP2, WTAP, YTHDF1, METTL14, ZC3H4, METTL5, RBM15B, METTL3, IGF2BP3, KHSRP, YTHDF2, RBM33, RBM15, IGF2BP1, FMR1, GEMIN5, RBMX, PRRC2A
